Paper: PMC12634331
Source: Rummagene, which extracts columns of genes from supplementary tables. Genes are given as human symbols even where the study used another organism, and not in the table's order.

Column: fimmu-16-1706557.nxml-Table_1-Enzyme_complex
Genes (8): ADAR ALKBH5 FTO METTL16 NAT10 NSUN6 YTHDF1 YTHDF2
